Paper: PMC8379254
Source: Rummagene, which extracts columns of genes from supplementary tables. Genes are given as human symbols even where the study used another organism, and not in the table's order.

Column: 41540_2021_193_MOESM3_ESM.xlsx-WGCNA_Hub_Genes-black
Caption: Supplementary Data 2
Genes (16): ABCG4, ADPRHL1, BTNL2, COL17A1, DCAF8L2, DDX25, DPP10, GTF2I, HPS4, IGDCC4, MELTF, NFATC1, NRP1, PCDHA13, TMPRSS4, WFIKKN2

Column: 41540_2021_193_MOESM3_ESM.xlsx-WGCNA_Hub_Genes-blue
Caption: Supplementary Data 2
Genes (19): ASXL2, CHL1, CNN1, CTBP1, FXYD6, GFRA4, ITPKB, NOP53, PABPC3, PALMD, PC, PRKAG2, PROC, RRAS2, SEBOX, SLC25A18, STK39, THNSL2, TMC3

Column: 41540_2021_193_MOESM3_ESM.xlsx-WGCNA_Hub_Genes-brown
Caption: Supplementary Data 2
Genes (20): CCND1, CORT, FGFR4, FOLR1, FSTL4, GGACT, GSDME, HEATR4, HTR3D, NDRG4, NMI, PLEKHM3, RBM15B, SDC3, SFN, SLC6A17, SLC7A14, SPATC1L, TTBK1, VPS53

Column: 41540_2021_193_MOESM3_ESM.xlsx-WGCNA_Hub_Genes-green
Caption: Supplementary Data 2
Genes (19): ACRBP, AJAP1, ATP6V0A4, BFSP1, BRD3, C10orf71, CD86, CLK3, COL6A3, CTSF, DUS3L, ERBB4, GABBR2, METTL9, OXLD1, PDGFD, PGBD3, TRIM34, ZNF219

Column: 41540_2021_193_MOESM3_ESM.xlsx-WGCNA_Hub_Genes-greenyellow
Caption: Supplementary Data 2
Genes (18): ARMCX1, ARMCX3, CSAG1, DCAF8L1, ENOX2, FHL1, GAGE2E, GNL3L, MAGED1, MAGEH1, MSN, RBM10, SH3BGRL, SOWAHD, SPIN2B, TMSB4X, VBP1, ZNF280C

Column: 41540_2021_193_MOESM3_ESM.xlsx-WGCNA_Hub_Genes-grey
Caption: Supplementary Data 2
Genes (17): CCDC122, CHFR, CTRB2, EN1, FIS1, HEPACAM2, IER3, IRAG2, MESP2, NEK6, PACC1, S100A2, SERF2, SLC39A11, TEX29, TNNC1, WHAMM

Column: 41540_2021_193_MOESM3_ESM.xlsx-WGCNA_Hub_Genes-magenta
Caption: Supplementary Data 2
Genes (18): ABCD1, BCAP31, BEX1, BEX4, CASK, DIPK2B, F8A1, GPR101, HMGB3, MTMR1, NHS, NLGN3, NUDT10, PAK3, PNPLA4, RENBP, RPL10, SCML1

Column: 41540_2021_193_MOESM3_ESM.xlsx-WGCNA_Hub_Genes-pink
Caption: Supplementary Data 2
Genes (20): ABL1, ANKRD11, CHRDL2, DNAJB8, EFHD1, FCGR2A, FOXI2, FRAT1, IL40, MAP10, MLST8, MYLK, NT5C2, PDGFD, PTPRZ1, RIMS2, SERPINA4, SULT1A2, TRNP1, ZIC2

Column: 41540_2021_193_MOESM3_ESM.xlsx-WGCNA_Hub_Genes-purple
Caption: Supplementary Data 2
Genes (18): AIF1, AP2A2, CDH8, DNMT3L, FAM169A, GPR158, ITPKA, LCE3A, MARVELD2, MYO5C, NET1, PLEK2, RASSF1, RHPN1, SNTG2, TCEAL7, TCF25, TRIM72

Column: 41540_2021_193_MOESM3_ESM.xlsx-WGCNA_Hub_Genes-red
Caption: Supplementary Data 2
Genes (20): ADAMTSL4, ADCY5, ATP2B3, ATXN7L1, EEF1AKMT1, ERRFI1, FAM174B, FAXDC2, FEV, HECW1, LGALS14, MARCKSL1, MCFD2, MYO9B, NPSR1, NRGN, PRPF40B, SLC1A2, TRMT44, TSPEAR

Column: 41540_2021_193_MOESM3_ESM.xlsx-WGCNA_Hub_Genes-turquoise
Caption: Supplementary Data 2
Genes (19): ADARB1, AHSG, C3orf62, CACNA1G, CCR4, CHPF2, COL6A3, DUSP1, ECSIT, GON4L, MUC6, NCCRP1, NDOR1, PLA2G2C, PLIN4, RDH13, SATB2, ST18, TMED6

Column: 41540_2021_193_MOESM3_ESM.xlsx-WGCNA_Hub_Genes-yellow
Caption: Supplementary Data 2
Genes (18): CCDC122, CEL, DNASE1, DUSP4, E2F5, GNG7, LTC4S, NEK6, PCED1A, PLAC8, PLEKHH2, POMGNT1, PPM1L, PRKDC, RAB34, SSH1, SYT15, TNNC1

Column: 41540_2021_193_MOESM2_ESM.xlsx-WGCNA_Hub_Genes-black
Caption: three CNS tumor subtypes (GBM, LGG, and MB) are provided in Supplementary data files **1**  Supplementary Data 1
Genes (19): AATF, AHDC1, ASIC4, C11orf21, CLIP3, DOC2B, DPYSL5, EFCAB3, FSTL4, GP1BA, HEATR4, HSF1, KCTD2, LSMEM1, RAB17, RDM1, SGK2, SS18L1, ZSCAN25

Column: 41540_2021_193_MOESM2_ESM.xlsx-WGCNA_Hub_Genes-blue
Caption: three CNS tumor subtypes (GBM, LGG, and MB) are provided in Supplementary data files **1**  Supplementary Data 1
Genes (19): ATP10B, C5orf52, ENPEP, GABRG1, GFPT2, KIT, LGI2, LRRC14B, MACROH2A1, NPY1R, PCDHGA1, PCDHGC4, PDCD6, PF4, PGCKA1, RASGRF2, SYNPO, TRAM1L1, TRIML1

Column: 41540_2021_193_MOESM2_ESM.xlsx-WGCNA_Hub_Genes-brown
Caption: three CNS tumor subtypes (GBM, LGG, and MB) are provided in Supplementary data files **1**  Supplementary Data 1
Genes (17): ACE, ADCK2, ADPRHL1, DNASE1, E2F5, IL31, IL6ST, IL9, NCS1, PRKDC, SERF2, SLA, SPATA21, SYT15, TNNC1, TSR3, WFIKKN2

Column: 41540_2021_193_MOESM2_ESM.xlsx-WGCNA_Hub_Genes-green
Caption: three CNS tumor subtypes (GBM, LGG, and MB) are provided in Supplementary data files **1**  Supplementary Data 1
Genes (19): ABLIM2, C19orf33, CAMK2B, CDH23, CERS3, FAM194C, GCNT4, HSPA1L, MGMT, MYOM2, PCNX2, PERM1, PLA2G2D, SIPA1L1, SPHK1, TNFRSF6B, TSLP, WHAMM, ZNF90

Column: 41540_2021_193_MOESM2_ESM.xlsx-WGCNA_Hub_Genes-greenyellow
Caption: three CNS tumor subtypes (GBM, LGG, and MB) are provided in Supplementary data files **1**  Supplementary Data 1
Genes (18): AIF1, ALOX15B, CDH8, CPSF4L, FAM169A, HHIPL1, ITPKA, MARVELD2, MYO5C, NET1, NSMCE1, PLEK2, RHPN1, RPLP2, SYNGR1, TCEAL7, TCF25, TRAF3

Column: 41540_2021_193_MOESM2_ESM.xlsx-WGCNA_Hub_Genes-grey
Caption: three CNS tumor subtypes (GBM, LGG, and MB) are provided in Supplementary data files **1**  Supplementary Data 1
Genes (17): ADARB1, AGXT2, APOA1, CLDN3, CYP4F11, GALR2, HCRTR2, IRAG2, KCNK6, KCTD10, KHSRP, LYRM4, PIGL, RDH13, RPP21, SLC2A7, SLMAP

Column: 41540_2021_193_MOESM2_ESM.xlsx-WGCNA_Hub_Genes-magenta
Caption: three CNS tumor subtypes (GBM, LGG, and MB) are provided in Supplementary data files **1**  Supplementary Data 1
Genes (19): A2M, ACOT9, AQP2, BAIAP2, CCR10, CERS4, COQ8B, CUX1, FIGLA, GTF2A1L, MSH5, NEBL, PITPNB, PRKCH, PRSS33, SIM1, SNAPC4, TMEM63A, UGT1A6

Column: 41540_2021_193_MOESM2_ESM.xlsx-WGCNA_Hub_Genes-pink
Caption: three CNS tumor subtypes (GBM, LGG, and MB) are provided in Supplementary data files **1**  Supplementary Data 1
Genes (18): ARMCX1, ARMCX2, ARMCX3, CSAG1, DCAF8L1, GAGE2E, GNL3L, MAGED1, MAGEH1, MSN, PCDH19, RBM10, SH3BGRL, SPIN2B, TMSB15A, TMSB4X, VBP1, ZNF280C

Column: 41540_2021_193_MOESM2_ESM.xlsx-WGCNA_Hub_Genes-purple
Caption: three CNS tumor subtypes (GBM, LGG, and MB) are provided in Supplementary data files **1**  Supplementary Data 1
Genes (17): AACS, ALKAL1, CCDC87, EPAS1, FBXO44, GJC2, KLRG2, NCALD, PAX6, PEX14, RNASE10, SLC12A3, SOWAHC, SPTBN5, TIMM44, TLL2, VEPH1

Column: 41540_2021_193_MOESM2_ESM.xlsx-WGCNA_Hub_Genes-red
Caption: three CNS tumor subtypes (GBM, LGG, and MB) are provided in Supplementary data files **1**  Supplementary Data 1
Genes (18): ABCD1, BCAP31, BEX1, BEX4, CASK, DIPK2B, GAGE2A, HMGB3, MTMR1, NEXMIF, NLGN3, PGK1, PNPLA4, RENBP, RPL10, SCML1, TIMM8A, TMEM187

Column: 41540_2021_193_MOESM2_ESM.xlsx-WGCNA_Hub_Genes-turquoise
Caption: three CNS tumor subtypes (GBM, LGG, and MB) are provided in Supplementary data files **1**  Supplementary Data 1
Genes (16): AGXT2, BARHL2, CATSPERE, CYP11B1, DNAH1, GALR2, GARIN1B, KLK6, LRRC43, LYRM4, MAP3K20, MIEF1, MTHFSD, PABPC3, PIK3R5, ZNF438

Column: 41540_2021_193_MOESM2_ESM.xlsx-WGCNA_Hub_Genes-yellow
Caption: three CNS tumor subtypes (GBM, LGG, and MB) are provided in Supplementary data files **1**  Supplementary Data 1
Genes (20): ADGRL3, CLEC10A, CORT, FGFR4, GGACT, HEATR4, HTR4, LRP4, MKX, NDRG4, PLEKHM3, PPT2, RAB17, SDC3, SFN, SLC7A14, SPOCK3, SS18L1, TIMP3, TTBK1

Column: 41540_2021_193_MOESM4_ESM.xlsx-WGCNA_Hub_Genes-black
Caption: and gene network analysis results (derived from those embeddings) are shown in Figs. 2, **3**  Supplementary Data 3
Genes (20): ANK2, ANKH, C5orf52, CDX1, ENPEP, GABRG1, GFPT2, IL17B, LGI2, LRRC14B, NAA11, NPY1R, PCDHGA4, PCDHGA9, PDCD6, SLIT3, SYNPO, TRAM1L1, TRIML1, ZAR1

Column: 41540_2021_193_MOESM4_ESM.xlsx-WGCNA_Hub_Genes-blue
Caption: and gene network analysis results (derived from those embeddings) are shown in Figs. 2, **3**  Supplementary Data 3
Genes (19): ADPRHL1, ANO2, CERS6, CHCHD10, DENND2A, FUCA1, GINS4, HAS3, IL6ST, IRS2, KHSRP, NAP1L4, PRAP1, SBK2, SET, SNCG, SSH1, TSR3, XYLT1

Column: 41540_2021_193_MOESM4_ESM.xlsx-WGCNA_Hub_Genes-brown
Caption: and gene network analysis results (derived from those embeddings) are shown in Figs. 2, **3**  Supplementary Data 3
Genes (17): BIK, C10orf53, C20orf96, CALB2, CCDC63, CDC42EP2, CLDN18, CLNK, CYP27C1, GJB5, HMOX2, KAZALD1, KDM2A, OSBPL1A, RGPD4, TMEM121, TOMM20L

Column: 41540_2021_193_MOESM4_ESM.xlsx-WGCNA_Hub_Genes-cyan
Caption: and gene network analysis results (derived from those embeddings) are shown in Figs. 2, **3**  Supplementary Data 3
Genes (18): AKAP4, APLN, ARMCX3, CSAG1, DCAF8L1, FHL1, GNL3L, KCND1, MAGEH1, PCDH19, POU3F4, RBM10, SH3BGRL, SOWAHD, SPIN2B, TMSB4X, VBP1, ZNF280C

Column: 41540_2021_193_MOESM4_ESM.xlsx-WGCNA_Hub_Genes-green
Caption: and gene network analysis results (derived from those embeddings) are shown in Figs. 2, **3**  Supplementary Data 3
Genes (17): ABCA2, AIFM2, CCNT1, EPHB6, IL31, KRT73, LHX1, LMTK1, MAPT, PPP4R3C, PUM1, R3HDM2, SLC16A2, SOX14, SOX17, TAPBPL, TFCP2

Column: 41540_2021_193_MOESM4_ESM.xlsx-WGCNA_Hub_Genes-greenyellow
Caption: and gene network analysis results (derived from those embeddings) are shown in Figs. 2, **3**  Supplementary Data 3
Genes (19): ADGRG4, APCDD1, BCL3, BDKRB1, CCNT1, CD4, HSPB8, KRT73, LIMS2, LRRC45, MYPN, PANX2, PELI2, RASSF9, SGTA, SLC5A9, SOX13, ST6GALNAC5, WDFY3

Column: 41540_2021_193_MOESM4_ESM.xlsx-WGCNA_Hub_Genes-grey
Caption: and gene network analysis results (derived from those embeddings) are shown in Figs. 2, **3**  Supplementary Data 3
Genes (17): ADARB1, ADPRHL1, AIFM2, ANKFN1, APC2, CCNT1, DENND2A, DPF1, E2F5, FAT2, LMTK1, PACC1, POMGNT1, PPP4R3C, SACK1H, SLC7A1, SOX14

Column: 41540_2021_193_MOESM4_ESM.xlsx-WGCNA_Hub_Genes-lightcyan
Caption: and gene network analysis results (derived from those embeddings) are shown in Figs. 2, **3**  Supplementary Data 3
Genes (18): BNIP3, CERS4, DCHS1, DIRAS1, GRIN1, HYI, KIAA1614, LACTB2, NKX6-3, PEBP4, PTTG1IP, SLC23A2, SSH3, THSD4, TTC23, UBE2J2, VRTN, ZNF669

Column: 41540_2021_193_MOESM4_ESM.xlsx-WGCNA_Hub_Genes-magenta
Caption: and gene network analysis results (derived from those embeddings) are shown in Figs. 2, **3**  Supplementary Data 3
Genes (20): ACTL8, ADAMTS5, AGT, ARMS2, C2orf72, CD93, FCGR2A, FGFR4, HECW1, KLC1, LRP4, PARVA, PDE2A, SDC3, SFN, SPATC1L, SRC, TTBK1, XAGE3, ZC3H12A

Column: 41540_2021_193_MOESM4_ESM.xlsx-WGCNA_Hub_Genes-midnightblue
Caption: and gene network analysis results (derived from those embeddings) are shown in Figs. 2, **3**  Supplementary Data 3
Genes (19): ASIC4, CHD8, COL7A1, CPED1, DIRAS3, DOC2B, DYNC1H1, FOLR1, GGACT, GLTPD2, HEATR4, HIP1, MYRF, RAB17, RGS22, SCGB1D4, SGK2, YPEL4, ZFPM2

Column: 41540_2021_193_MOESM4_ESM.xlsx-WGCNA_Hub_Genes-pink
Caption: and gene network analysis results (derived from those embeddings) are shown in Figs. 2, **3**  Supplementary Data 3
Genes (18): ARHGAP29, CCDC137, CD52, CHD2, EHD4, ENO1, IL1R2, IRX2, KRT14, MPP2, PAMR1, PDLIM4, PLEKHN1, RNASET2, SLC12A9, SMCP, TNFRSF13B, TNN

Column: 41540_2021_193_MOESM4_ESM.xlsx-WGCNA_Hub_Genes-purple
Caption: and gene network analysis results (derived from those embeddings) are shown in Figs. 2, **3**  Supplementary Data 3
Genes (17): AGXT2, CECR2, CLIC1, CTBP1, DGLUCY, DNAH1, IRAG2, KRT83, LYRM4, OR1M1, PABPC3, PIP4K2C, PLA2G5, REEP1, SLC25A22, SLC2A7, SMYD3

Column: 41540_2021_193_MOESM4_ESM.xlsx-WGCNA_Hub_Genes-red
Caption: and gene network analysis results (derived from those embeddings) are shown in Figs. 2, **3**  Supplementary Data 3
Genes (17): ABL2, ANXA8L1, ARHGEF2, CLCNKA, CTNNA3, GJA5, HOXB8, IL27, MASP1, MNMIP1, PARG, RAP1GAP, RNF13, SETD3, VIPR1, YWHAQ, ZNF275

Column: 41540_2021_193_MOESM4_ESM.xlsx-WGCNA_Hub_Genes-salmon
Caption: and gene network analysis results (derived from those embeddings) are shown in Figs. 2, **3**  Supplementary Data 3
Genes (18): ABCD1, BCAP31, BEX1, BEX4, DIPK2B, GPR101, HMGB3, KLHL34, MTMR1, NEXMIF, NHS, NLGN3, PAK3, PGK1, PNPLA4, RPL10, SCML1, SMS

Column: 41540_2021_193_MOESM4_ESM.xlsx-WGCNA_Hub_Genes-tan
Caption: and gene network analysis results (derived from those embeddings) are shown in Figs. 2, **3**  Supplementary Data 3
Genes (18): CD53, EXO5, EXTL1, FAM217A, FGR, GATD3, GRM8, IL12RB2, NT5E, PMEL, PPP6R2, PREX1, PTCHD4, PTPN14, RDH5, RIPK1, SRL, TRIM7

Column: 41540_2021_193_MOESM4_ESM.xlsx-WGCNA_Hub_Genes-turquoise
Caption: and gene network analysis results (derived from those embeddings) are shown in Figs. 2, **3**  Supplementary Data 3
Genes (18): ABLIM2, APOB, ARSI, B4GALNT4, CRIPTO, EML2, ERICH5, FLT4, FMN2, GLDN, LDB1, NPAS4, OAS2, PRELID3B, SNRPN, SULF2, SYNDIG1, TNFSF4

Column: 41540_2021_193_MOESM4_ESM.xlsx-WGCNA_Hub_Genes-yellow
Caption: and gene network analysis results (derived from those embeddings) are shown in Figs. 2, **3**  Supplementary Data 3
Genes (20): ACTR1B, C2orf78, CELF6, DRC11, ERMN, EXT1, FIGN, HOXD11, KIF1A, MAP3K20, NXPH2, OSMR, PEAR1, PLA2G4E, SLC11A1, SLC16A9, SPAG16, SRL, STAMBP, TGFBI
